Paper: PMC5940770 (part 41 of 49)
Gene lists read by software from the paper's tables and supplementary files (Rummagene). Names were converted to human gene symbols, whatever the organism studied; row order is not kept.

Column: 41598_2018_25357_MOESM4_ESM.xlsx-Pathway_database-Unnamed_784
Caption: we queried the induced DE genes in the MSigDB database32. Nine of the top 1**5**  Supplementary table 5
Genes (32): PRSS2 MPP1 PRKCQ PIGO IL22RA2 ZNF45 UHRF1 RAB26 PRKG2 SLC11A2 NR4A2 MYL9 TRIP6 GATM PPARD GPR35 LAPTM5 ZNF254 TACR3 WNK1 PIGB PAG1 ITGA11 SYTL2 SF3B2 MMD KMT2A SELPLG PRL SH3GL2 TBXT PKN1

Column: 41598_2018_25357_MOESM4_ESM.xlsx-Pathway_database-Unnamed_785
Caption: we queried the induced DE genes in the MSigDB database32. Nine of the top 1**5**  Supplementary table 5
Genes (32): PRLH GBA2 PPARG SLC12A2 MLLT1 UPF1 PRKX IL27RA ITGA2 RAB3D SH3KBP1 PIGS TRRAP MYL11 MPP2 PKN2 MME TBXA2R PIGC PRSS3 LAT ZNF263 TAGLN ZNF593 SF3B3 SEMA4F WNK4 SYTL4 PALM PRLR GPR37 NR5A1

Column: 41598_2018_25357_MOESM4_ESM.xlsx-Pathway_database-Unnamed_786
Caption: we queried the induced DE genes in the MSigDB database32. Nine of the top 1**5**  Supplementary table 5
Genes (31): PPARGC1A PROK2 UPF2 PSEN1 PIGT SGCB PKN3 MYO16 GPR39 XK NIPSNAP2 MPP3 SHC1 IFNL1 TACR2 MLLT6 TAGLN3 SF3B4 PARD3 TIAM1 ZNF274 PRLHR ITGA3 LAT2 NR5A2 ZNF74 SLC12A3 MMP14 TSC1 PIGF RAC1

Column: 41598_2018_25357_MOESM4_ESM.xlsx-Pathway_database-Unnamed_787
Caption: we queried the induced DE genes in the MSigDB database32. Nine of the top 1**5**  Supplementary table 5
Genes (30): SIGIRR XPO6 USF1 PIGU IL2RA GBF1 SGCA ITGA5 SGCE TAMM41 RAC3 PPARGC1B LAX1 SLC12A4 PARD6A PROP1 PIGK PROK1 GPR4 TSC2 MPZ NR6A1 ZNF76 PSEN2 PLAT MMP15 MYO1A TIAM2 PRLR ZNF281

Column: 41598_2018_25357_MOESM4_ESM.xlsx-Pathway_database-Unnamed_788
Caption: we queried the induced DE genes in the MSigDB database32. Nine of the top 1**5**  Supplementary table 5
Genes (32): TAP2 PLAU IL2RB MYO6 LAYN PROKR1 PIGV SGCB PIGO RACGAP1 MMS19 MPZL1 ZNF282 MMP16 ITGA8 SIKE1 PARD6B GCA PPAT TBR1 XPO7 PROX1 GPR42 ZNHIT3 PSENEN TRH USP39 SGMS2 PRMT1 TTF2 NRIP1 SLC12A6

Column: 41598_2018_25357_MOESM4_ESM.xlsx-Pathway_database-Unnamed_789
Caption: we queried the induced DE genes in the MSigDB database32. Nine of the top 1**5**  Supplementary table 5
Genes (30): PIGS MRC1 UTF1 PRMT2 ITGA9 GCDH SIGLEC6 RAG1 SGCD IL31RA PTGDR2 MYO7A SIPA1 MMP17 MNAT1 PIGY LCK PRPS1 YKT6 TRHR PROKR2 PCDH1 SLC12A7 TUBG1 TBX1 FYRD1 NRL ZNF345 PSMC4 PLK3

Column: 41598_2018_25357_MOESM4_ESM.xlsx-Pathway_database-Unnamed_790
Caption: we queried the induced DE genes in the MSigDB database32. Nine of the top 1**5**  Supplementary table 5
Genes (30): SLC13A2 PAXBP1 PSPN PLK4 SKP1 VEZF1 PIN4 PCDH11X MNT YRDC PPIE TUBGCP5 MYO9B MMP24 TBX3 LCT ITGAD MS4A1 PSMC5 PTAFR GPR45 NRM PRMT5 TRIO ZNF35 SGCE RAPGEFL1 PIGT IL4R SIGLEC7

Column: 41598_2018_25357_MOESM4_ESM.xlsx-Pathway_database-Unnamed_791
Caption: we queried the induced DE genes in the MSigDB database32. Nine of the top 1**5**  Supplementary table 5
Genes (30): TBX4 MS4A2 TUBGCP6 IL5RA MNX1 GCSH RASA1 SLC13A4 ITGAE SGCG ZNF350 PRMT7 PCDH12 PSMD14 TRPC3 NSRP1 PPIG MYOM1 SKP2 YWHAH SIGMAR1 TCIRG1 GPR50 PIGU PITRM1 PLOD2 VHL PTCH1 LDLR MPL

Column: 41598_2018_25357_MOESM4_ESM.xlsx-Pathway_database-Unnamed_792
Caption: we queried the induced DE genes in the MSigDB database32. Nine of the top 1**5**  Supplementary table 5
Genes (29): LDLRAP1 SIRPB1 TRPC6 RASGRP4 PTCH1 TUSC3 TCN1 PITX2 GPR52 MYOZ2 MSMO1 PTCH2 PLOD3 IL6 PRMT8 ZDHHC17 VPS4B SLC14A1 ITGAM NSUN2 MPP1 PPP1R8 MOB1B TBX5 PCDH7 ZNF354A PIGV SMURF1 GDI2

Column: 41598_2018_25357_MOESM4_ESM.xlsx-Pathway_database-Unnamed_793
Caption: we queried the induced DE genes in the MSigDB database32. Nine of the top 1**5**  Supplementary table 5
Genes (30): TCN2 PTEN ZNF367 PML PIGY VPS72 TRPC7 MOGS SMURF2 LETM1 UBE2L3 PKP1 NT5C GEMIN2 TBX6 SHROOM1 GPR55 NACA SLC15A1 RBM45 ITGAX PRP4K PCDH8 IL6R ZFYVE16 SIT1 MSR1 MPP2 PPP5C PTGDR

Column: 41598_2018_25357_MOESM4_ESM.xlsx-Pathway_database-Unnamed_794
Caption: we queried the induced DE genes in the MSigDB database32. Nine of the top 1**5**  Supplementary table 5
Genes (31): SLC10A1 TSHB TGFB1 PTGER1 RBP2 NTHL1 ZNF396 TCF12 PTF1A ADGRG1 WARS1 PRSS2 MPDU1 PTK2B SOCS1 ITGB3 ZFYVE9 NADK GEMIN4 IL6ST PMPCA MST1R PIN4 SLC15A2 PPT1 PLK1 SHROOM4 LGALS3 MPP3 PCDHA1 UBE2N

Column: 41598_2018_25357_MOESM4_ESM.xlsx-Pathway_database-Unnamed_795
Caption: we queried the induced DE genes in the MSigDB database32. Nine of the top 1**5**  Supplementary table 5
Genes (31): TSHR TCF15 PTH PTK6 ZBTB18 IL7R UBE2V1 MPZ MPG ZNF423 MTNR1A GPR6 LGALS4 PCDHA10 SLC16A2 PLP2 NUAK2 RCAN1 SLC10A2 XRCC6 SLBP GEMIN5 PTGER2 PMVK PITRM1 PQBP1 TIMM17A NAGLU SOCS2 PRSS3 ITGB4

Column: 41598_2018_25357_MOESM4_ESM.xlsx-Pathway_database-Unnamed_796
Caption: we queried the induced DE genes in the MSigDB database32. Nine of the top 1**5**  Supplementary table 5
Genes (31): PRDM1 NUDT12 ITGB6 PCDHA11 POFUT1 ADGRG2 TIMM17B SLC11A1 PMF1 ZNF45 MRE11 UTS2 PTGER3 MTNR1B HACD1 LGR5 UBE2V2 MPZL1 NAPG ZW10 RCAN3 SOCS3 PITX2 PSEN1 CXCL8 SLC16A3 GEMIN6 SLC25A6 PTH1R TCF21 XRN2

Column: 41598_2018_25357_MOESM4_ESM.xlsx-Pathway_database-Unnamed_797
Caption: we queried the induced DE genes in the MSigDB database32. Nine of the top 1**5**  Supplementary table 5
Genes (30): SLC11A2 PRDM4 SLC16A4 LHCGR UBE4A RET TCOF1 YARS1 TIMM23 MRPL12 SLU7 PSEN2 SOS1 PTHLH UTS2B GEMIN7 MRC1 PTGER4 ZNF593 PTPN12 MTX1 PKP1 IL9R PCDHA2 ITGB7 NBEA NUDT21 POMGNT1 PML GPR65

Column: 41598_2018_25357_MOESM4_ESM.xlsx-Pathway_database-Unnamed_798
Caption: we queried the induced DE genes in the MSigDB database32. Nine of the top 1**5**  Supplementary table 5
Genes (30): SLC16A5 CRIPTO PLK1 UTS2R PMPCA PTGFR MSC PTPN13 MUC1 GPR68 SMAD2 PSENEN PTN UBE4B TIMM44 NUFIP1 ITGB8 IMPA1 PRDX3 LIFR YBX1 NCF1 GEMIN8 RHOB SLC12A2 SP100 ZNF74 MS4A1 PCDHA3 POMT1

Column: 41598_2018_25357_MOESM4_ESM.xlsx-Pathway_database-Unnamed_799
Caption: we queried the induced DE genes in the MSigDB database32. Nine of the top 1**5**  Supplementary table 5
Genes (30): MS4A2 TEAD4 PNMA1 PTGIR PSMC4 ZNF76 PCDHA4 IMPA2 VAV1 SPSB1 USP33 SLC12A3 SMAD3 TINAGL1 PPARGC1A MUC4 MSH2 PREB SLC16A6 ITLN1 GGA1 RND1 NCF4 NUFIP2 GPR75 YBX2 PTPN14 HACD1 PLP2 LILRA3

Column: 41598_2018_25357_MOESM4_ESM.xlsx-Pathway_database-Unnamed_800
Caption: we queried the induced DE genes in the MSigDB database32. Nine of the top 1**5**  Supplementary table 5
Genes (30): TFAP2A NUMA1 MUSK UXT PCDHA5 PTH SLC16A7 SPSB2 ADGRG3 MSMO1 PPEF1 RNF103 TLK1 PSMC5 YY1 LILRB2 GGA2 NUCLEOLIN ITPR1 PRIM1 PTPRC PMF1 PTPN18 ING2 MSH3 SMAD4 SLC12A4 VAV3 ZNHIT3 PNN

Column: 41598_2018_25357_MOESM4_ESM.xlsx-Pathway_database-Unnamed_801
Caption: we queried the induced DE genes in the MSigDB database32. Nine of the top 1**5**  Supplementary table 5
Genes (29): PML MSR1 PCDHA6 SPSB4 SLC12A6 GGA3 PTPN2 IZUMO1 INHA VCL ZBTB16 PTH1R PSMD14 MSH4 PTPRR SLC16A8 TM9SF2 PRIM2 MYH9 PNO1 SMARCA5 LILRB3 VIP NUP107 NCSTN PPEF2 TFAP2B ADGRV1 RNH1

Column: 41598_2018_25357_MOESM4_ESM.xlsx-Pathway_database-Unnamed_802
Caption: we queried the induced DE genes in the MSigDB database32. Nine of the top 1**5**  Supplementary table 5
Genes (29): PRKAR1A MSH5 SLC17A1 INHBA TMED10 NUP133 VTI1A PTH2 PPIA ROBO1 PNPLA8 MST1R PCDHA7 JAG2 NAGPA SLC12A7 GPRC5A VIPR1 PMPCA ZBTB32 LIMA1 TGFB1 PTPRZ1 SPTBN2 SMARCB1 PTCH1 MT-ND1 PTPN21 GHITM

Column: 41598_2018_25357_MOESM4_ESM.xlsx-Pathway_database-Unnamed_803
Caption: we queried the induced DE genes in the MSigDB database32. Nine of the top 1**5**  Supplementary table 5
Genes (29): ROBO2 SLC13A2 TMX1 PTS PTH2R TGFB2 JTB PTEN SMARCC1 POLA1 VIPR2 PRKCG PTPN22 PPIH WIPI2 PNMA1 MTNR1A LNPEP GINS1 SQSTM1 ZBTB38 MSH6 NUP153 INPP1 PCDHA8 GPRC5C NCAM1 NDE1 SLC17A2

Column: 41598_2018_25357_MOESM4_ESM.xlsx-Pathway_database-Unnamed_804
Caption: we queried the induced DE genes in the MSigDB database32. Nine of the top 1**5**  Supplementary table 5
Genes (29): PNN TGFB3 NUP160 ROBO4 RAB26 MTNR1B NDUFA1 SLC13A4 ZEB1 PTHLH PCDHAC1 WWP2 XCL1 INPP4A LPAR2 NCAM2 PTK2B GRB10 SLC17A3 MSL3 PTPN3 TNF KCNA1 SMARCC2 PPM1B GIPC1 SRC POLB PRKCQ

Column: 41598_2018_25357_MOESM4_ESM.xlsx-Pathway_database-Unnamed_805
Caption: we queried the induced DE genes in the MSigDB database32. Nine of the top 1**5**  Supplementary table 5
Genes (29): KCNA2 GRIA1 PPM1D PTBP3 INPP4B SMARCD1 NCF4 TGM3 NDUFA11 ZFHX3 MTX1 MSRA RAB3D TNFSF14 POLG2 SLC17A4 LPAR3 PNO1 PYY STAT1 XCL2 GKAP1 PTPN4 PTK6 SLC14A1 PCDHAC2 XPO7 PRPF18 NUP214

Column: 41598_2018_25357_MOESM4_ESM.xlsx-Pathway_database-Unnamed_806
Caption: we queried the induced DE genes in the MSigDB database32. Nine of the top 1**5**  Supplementary table 5
Genes (29): GRIA2 QRFP NDUFA13 TGM5 LPAR4 GLA NUP50 SLC17A5 MUC1 HACD1 PRPF3 RORB PPM1G NCKAP1L XCR1 MTERF1 PNPLA8 TNNT2 RACGAP1 INPP5D ZBTB14 SLC15A1 POLH XRCC4 PCDHB11 SMARCE1 STAT2 PTPN5 KCNA3

Column: 41598_2018_25357_MOESM4_ESM.xlsx-Pathway_database-Unnamed_807
Caption: we queried the induced DE genes in the MSigDB database32. Nine of the top 1**5**  Supplementary table 5
Genes (28): KCNA4 TNPO1 PTPN6 NCR2 MTF1 XRCC6 THY1 PRPF31 QRFPR RAG1 NDUFA2 POLI GLCE INS POLA1 SLC15A2 PTPN12 RPL10A SLC18A2 PPM1M PCDHB12 GRIA3 SMC1A IRAG2 MUC4 ZFP36 NUP54 STAT3

Column: 41598_2018_25357_MOESM4_ESM.xlsx-Pathway_database-Unnamed_808
Caption: we queried the induced DE genes in the MSigDB database32. Nine of the top 1**5**  Supplementary table 5
Genes (28): TIE1 GRIA4 RAPGEFL1 LRP1 PCDHB15 NUP62 COXFA4 POLQ SMC2 PPME1 YKT6 STAT5A GLG1 POLB RAC1 KCNA5 INSL4 SLC18A3 NCR3 TOM1 SLC16A2 RPS19 PTPN7 ZFPM2 MTMR3 PRP4K MUSK PTPN13

Column: 41598_2018_25357_MOESM4_ESM.xlsx-Pathway_database-Unnamed_809
Caption: we queried the induced DE genes in the MSigDB database32. Nine of the top 1**5**  Supplementary table 5
Genes (27): PTPN14 RARG NDUFA6 TOMM20 ZAP70 KCNA6 INSR ZHX1 STAT5B NUP88 MYH9 MTMR7 NCSTN SMC4 GRID2 SLC16A3 PTPN9 PPP1CA POLR1C POLG2 TIMM8A GLI1 PRPF6 LRP12 SLC19A1 RAC2 RPS6KA3

Column: 41598_2018_25357_MOESM4_ESM.xlsx-Pathway_database-Unnamed_810
Caption: we queried the induced DE genes in the MSigDB database32. Nine of the top 1**5**  Supplementary table 5
Genes (28): KCNB2 NDUFA8 RAF1 PTPN18 ZBTB16 GLI3 PTPRB PRPF8 POLR1E NUP98 SMG6 RPS6KA6 TOMM22 ZHX2 NAGPA SLC1A1 NDST2 GRIK1 IPO7 PCDHB2 STIM1 LRP6 POLH SLC16A4 RASA1 MTOR PPP1R17 TINAG

Column: 41598_2018_25357_MOESM4_ESM.xlsx-Pathway_database-Unnamed_811
Caption: we queried the induced DE genes in the MSigDB database32. Nine of the top 1**5**  Supplementary table 5
Genes (28): NDUFA9 POLR2A POLI PRPS1 SLC16A5 LRPAP1 PTPN2 RTN1 STUB1 RAMP1 TLE1 SMNDC1 IPO8 PCDHB3 GLO1 RASGRP4 NCAM1 PTPRC KCNC1 ZER1 NUP42 PPP2CA TOMM34 NEO1 MUTYH SLC1A4 GRIK2 ZHX3

Column: 41598_2018_25357_MOESM4_ESM.xlsx-Pathway_database-Unnamed_812
Caption: we queried the induced DE genes in the MSigDB database32. Nine of the top 1**5**  Supplementary table 5
Genes (28): GLRX SLC16A6 NDUFAB1 PCDHB4 RAMP2 IQGAP1 NEU3 PTPN21 GRIK3 ZMIZ2 ZNF148 NUPR1 TONSL NCAM2 PTPRD RBBP7 SLC1A5 LRRC32 TLE2 SUMO1 MXD4 PRPS2 KCNC3 RTN4 POLQ SMURF2 PPP2CB POLR2B

Column: 41598_2018_25357_MOESM4_ESM.xlsx-Pathway_database-Unnamed_813
Caption: we queried the induced DE genes in the MSigDB database32. Nine of the top 1**5**  Supplementary table 5
Genes (28): LSR SNAPC4 SYK PRPSAP1 RBM45 TLE3 POLR2D ZMYND11 MYBBP1A NCF4 KCNC4 RTN4RL1 PPP2R1A TP53 PTPRE PCDHB6 IQGAP2 GRIK4 SLC16A7 ZNF281 NUTF2 POLR1C PTPN22 RAMP3 NFAM1 NDUFB6 SLC1A6 GLRX2

Column: 41598_2018_25357_MOESM4_ESM.xlsx-Pathway_database-Unnamed_814
Caption: we queried the induced DE genes in the MSigDB database32. Nine of the top 1**5**  Supplementary table 5
Genes (28): NGFR SLC16A8 KCND3 PDGFRA TPD52 TLL1 ZNF350 NDUFB8 POLR1E PTPN3 PTPRH NVL RASGRF1 TAB1 IRAK1 GLRX5 POLR2E PRPSAP2 ZNF136 NCKAP1L LTB4R MYC SLC20A1 PPP2R2A GRIN1 SNRNP200 RBP2 RTN4RL2

Column: 41598_2018_25357_MOESM4_ESM.xlsx-Pathway_database-Unnamed_815
Caption: we queried the induced DE genes in the MSigDB database32. Nine of the top 1**5**  Supplementary table 5
Genes (28): PPP2R3A PSMC5 POLR2A ZW10 POLR2J NINJ2 GLS2 NDUFS1 SLC20A2 NXF2 PTPN4 LTB4R2 TAB2 KCNE1 GRIN2A TPR ZNF143 NCR2 PDPN IRAK1BP1 DCSTAMP SNRNP25 MYCN RASGRF2 RCAN1 SLC17A1 PTPRJ RUNX1

Column: 41598_2018_25357_MOESM4_ESM.xlsx-Pathway_database-Unnamed_816
Caption: we queried the induced DE genes in the MSigDB database32. Nine of the top 1**5**  Supplementary table 5
Genes (28): SLC17A2 GLUD1 PTPN5 PDZD2 RECQL4 ZNF146 NCR3 TRAK1 SNRNP40 KCNE5 ZWILCH POLR2B PPP2R3B SLC22A1 GRIN2B IRAK2 TAB3 NDUFS2 TMEM176B NKG7 PTPRM NXF3 MYEF2 PSMG4 RASGRP1 POLR2L RUNX2 LTK

Column: 41598_2018_25357_MOESM4_ESM.xlsx-Pathway_database-Unnamed_817
Caption: we queried the induced DE genes in the MSigDB database32. Nine of the top 1**5**  Supplementary table 5
Genes (27): PTPN6 MYF5 POLR2M TRAM1 GRIN2C RASGRP2 GLYAT KCNE2 SLC22A11 NCSTN NLGN1 SNRNP48 S100A7 PTPA SLC17A3 POLR2D NHERF4 ZWINT PTPRN2 NDUFS3 IRAK3 TANK PTBP1 REG3A LY6E ZNF148 TMOD2

Column: 41598_2018_25357_MOESM4_ESM.xlsx-Pathway_database-Unnamed_818
Caption: we queried the induced DE genes in the MSigDB database32. Nine of the top 1**5**  Supplementary table 5
Genes (27): RET S100B IRF9 LY75 PPP2R5C SLC17A4 PTPRO NMBR PTPN7 KCNG2 PTF1A TAP1 POLR2E PGM5 TNFRSF11B RGR MYF6 TRAPPC10 POLR3C NDUFS4 NXT1 ZNF157 NDST2 GRM1 SLC22A13 SNRNP70 GLYCTK

Column: 41598_2018_25357_MOESM4_ESM.xlsx-Pathway_database-Unnamed_819
Caption: we queried the induced DE genes in the MSigDB database32. Nine of the top 1**5**  Supplementary table 5
Genes (27): KCNH1 GNA11 NDUFS5 IRS1 PTGER3 ZNF174 NEO1 PGRMC1 RGS1 GRM2 NMUR1 SLC17A5 LY86 SLC22A14 TNFSF12 PTPRR SNRPA PPP4R2 RHOB TRAT1 OASL TAP2 POLR3G POLR2J PTPN9 MYLIP S1PR3

Column: 41598_2018_25357_MOESM4_ESM.xlsx-Pathway_database-Unnamed_820
Caption: we queried the induced DE genes in the MSigDB database32. Nine of the top 1**5**  Supplementary table 5
Genes (27): NEU3 TAX1BP1 OGG1 IRS2 ZNF177 GNAQ NDUFS7 POLR2L PPP5C TRIP6 PTPRB NOTCH2 SNRPA1 SLC22A2 PHB1 PTGES3 SALL1 GRM3 MYLK SLC18A2 TNFSF13 KCNH2 PTPRT RGS11 RICTOR LY96 POLR3H

Column: 41598_2018_25357_MOESM4_ESM.xlsx-Pathway_database-Unnamed_821
Caption: we queried the induced DE genes in the MSigDB database32. Nine of the top 1**5**  Supplementary table 5
Genes (27): TBK1 SLC18A3 LYN PTPRU NFAM1 RGS12 PTH PTPRC PPP6C PHEX GNAS POLR3K ZNF189 TRNT1 IRS4 RIPPLY1 SLC22A3 GRM4 NDUFS8 POLR2M KCNH4 SART1 MYO3A SNRPB NOTCH3 OGT TNNI3

Column: 41598_2018_25357_MOESM4_ESM.xlsx-Pathway_database-Unnamed_822
Caption: we queried the induced DE genes in the MSigDB database32. Nine of the top 1**5**  Supplementary table 5
Genes (27): GRM5 TRPA1 ITGB1BP1 RIPPLY2 SLC22A4 ZNF202 OIP5 MYO6 PTPRZ1 NOTCH4 RGS17 ELOC PPT1 SCEL NGFR TPD52 LYPD3 KCNJ1 PTHLH PI4K2A POLR3C SNRPB2 NDUFV1 POMT1 PTPRD GNAZ SLC19A1

Column: 41598_2018_25357_MOESM4_ESM.xlsx-Pathway_database-Unnamed_823
Caption: we queried the induced DE genes in the MSigDB database32. Nine of the top 1**5**  Supplementary table 5
Genes (26): RND1 PXK RGS18 SCG2 SNRPC KCNJ10 ORC1 PTMA NEB NOX4 POLR3G NINJ2 ZBTB18 TRPC1 GRM6 PRDX4 SLC1A1 TPP1 PICALM MYOD1 PTPRE SLC22A6 LYVE1 ITGB1BP2 RACK1 POP1

Column: 41598_2018_25357_MOESM4_ESM.xlsx-Pathway_database-Unnamed_824
Caption: we queried the induced DE genes in the MSigDB database32. Nine of the top 1**5**  Supplementary table 5
Genes (27): SLC22A7 GRM7 PIGR TRAPPC2 TRPC3 PTMS GNE SCIN PXN ORC2 POLR3H MZF1 NECAB3 NKG7 ITGB3BP RGS19 PREP SNRPD1 RNF103 ZNF254 KCNJ11 POP7 SLC1A4 ELOB M6PR PTPRH NPC1

Column: 41598_2018_25357_MOESM4_ESM.xlsx-Pathway_database-Unnamed_825
Caption: we queried the induced DE genes in the MSigDB database32. Nine of the top 1**5**  Supplementary table 5
Genes (27): MADD TRAPPC4 TRPC4 PIKFYVE QPCT PTPRJ CAVIN1 ITPK1 POLR3K SLC22A8 GNPAT TEC RNH1 SCMH1 NPFFR2 ORC4 ZNF263 GRM8 KCNJ14 PPARGC1A NAA10 SNRPD2 PREX1 SLC1A5 RGS2 NECAP2 NLGN1

Column: 41598_2018_25357_MOESM4_ESM.xlsx-Pathway_database-Unnamed_826
Caption: we queried the induced DE genes in the MSigDB database32. Nine of the top 1**5**  Supplementary table 5
Genes (27): PTTG1 ROBO1 ITPKA SNRPD3 RGS20 GRPR NMBR KCNJ15 THEM4 ORC5 PTPRM PRG3 MAEA PPARGC1B NPHS1 SLC1A6 SCML1 SLC23A1 NEFL GOLGA1 QSOX1 POMT1 ZNF274 TRPC4AP NAA15 PKD1 TRIM15

Column: 41598_2018_25357_MOESM4_ESM.xlsx-Pathway_database-Unnamed_827
Caption: we queried the induced DE genes in the MSigDB database32. Nine of the top 1**5**  Supplementary table 5
Genes (27): RGS21 PKHD1 PPIG PRKAA1 NPHS2 GOLGA2 NAA16 ITPKB PURA ROBO2 TRPC5 SLC23A2 POP1 TRIM3 MAGEA1 NMUR1 RABGGTA TICAM1 SLC20A1 PTPRN2 NEK2 SCML2 GUCY2D KCNJ2 OTUD7B ZNF281 SNRPF

Column: 41598_2018_25357_MOESM4_ESM.xlsx-Pathway_database-Unnamed_828
Caption: we queried the induced DE genes in the MSigDB database32. Nine of the top 1**5**  Supplementary table 5
Genes (27): PRKAA2 RGS4 ITPR2 PKP4 TRPC6 TRPC5 PWP1 MAGEE1 GOLGA3 PPIH GUCY2F RAC1 TICAM2 NEU4 KCNJ3 SLC24A1 SLC20A2 NPY1R ROBO4 PA2G4 NAA50 SCN8A NOTCH2 SNRPG ZNF282 PTPRO POP7

Column: 41598_2018_25357_MOESM4_ESM.xlsx-Pathway_database-Unnamed_829
Caption: we queried the induced DE genes in the MSigDB database32. Nine of the top 1**5**  Supplementary table 5
Genes (27): PRKACB ZNF345 TRPM2 NOTCH3 GYPA TRPS1 NAE1 TIRAP GOLGA4 SCRG1 PALLD KCNJ4 ROR2 NPY2R ITPR3 PYCARD PLA2R1 NF2 PPOX MAGI1 PTPRR RGS6 RAF1 PPARGC1A SLC25A11 SLC22A1 SNRPN

Column: 41598_2018_25357_MOESM4_ESM.xlsx-Pathway_database-Unnamed_830
Caption: we queried the induced DE genes in the MSigDB database32. Nine of the top 1**5**  Supplementary table 5
Genes (27): NFS1 SECTM1 PNN SNTB1 RORB SLC25A13 RGS7 PYDC1 RARS1 PPP1R9B PAM KCNJ5 GYPB NOTCH4 JAK2 TTN MAL PTPRT ZNF346 NAGPA GOLGA5 PPARGC1B NPY5R PRKAG1 TLR1 TRPM3 SLC22A11

Column: 41598_2018_25357_MOESM4_ESM.xlsx-Pathway_database-Unnamed_831
Caption: we queried the induced DE genes in the MSigDB database32. Nine of the top 1**5**  Supplementary table 5
Genes (26): ZNF35 NOX4 MALL SEMA3B RGS8 RPL29 NIN SNTB2 KCNJ6 RAD1 KALRN TENT4A PPIG TWIST1 NANOG TLR10 PRKCB PTPRU GOLGB1 SLC22A13 PPP4R2 PODXL SLC25A14 RASA1 GYPC TRPS1

Column: 41598_2018_25357_MOESM4_ESM.xlsx-Pathway_database-Unnamed_832
Caption: we queried the induced DE genes in the MSigDB database32. Nine of the top 1**5**  Supplementary table 5
Genes (27): RGS9 MAP3K12 PPIH RAD17 NPC1 PTPRZ1 RBM14 GYPE SNTG1 ZNF350 NRSN1 SLC25A17 PAPOLA KCNJ8 NIPSNAP1 GOLIM4 TWIST2 SEMA4F PRC1 TLR2 RPS19 PRKCD KCNIP1 PODXL2 SLC22A14 NAP1L1 TRPV5

Column: 41598_2018_25357_MOESM4_ESM.xlsx-Pathway_database-Unnamed_833
Caption: we queried the induced DE genes in the MSigDB database32. Nine of the top 1**5**  Supplementary table 5
Genes (27): NASP SEMA5A NPFFR2 RAD21 PRKCE SNTG2 RHO UBB PARD6A PPT1 SLC22A2 TSC1 PXK KCNIP2 NRXN1 PPOX NLRP5 PRICKLE1 RPS4X MAPT RCE1 TLR3 GZMA KCNK1 ZNF354A SLC25A3 GOLM1

Column: 41598_2018_25357_MOESM4_ESM.xlsx-Pathway_database-Unnamed_834
Caption: we queried the induced DE genes in the MSigDB database32. Nine of the top 1**5**  Supplementary table 5
Genes (26): SERF1B NRXN3 MARCKSL1 TLR4 PPP1R9B SLC22A3 PRM1 PARK7 RPS6KA3 RHOA GZMB RAD23A PXN NPHS1 GOLT1B SLC25A4 REN NBN PRKCG UBE3A ZNF367 SNUPN NME4 KCNK3 KCNIP3 TSC2

Column: 41598_2018_25357_MOESM4_ESM.xlsx-Pathway_database-Unnamed_835
Caption: we queried the induced DE genes in the MSigDB database32. Nine of the top 1**5**  Supplementary table 5
Genes (27): PRKCH GOPC NTRK1 NPHS2 KCNK5 TLR5 SNW1 SLC25A5 NNT RPS6KA6 KDR TSPO PPP4R2 RHOB PRM2 MARCO NCBP1 RAD23B UFD1 RET SERPINF1 PARN PYGB HAS1 SLC22A4 ZNF396 PRKD1

Column: 41598_2018_25357_MOESM4_ESM.xlsx-Pathway_database-Unnamed_836
Caption: we queried the induced DE genes in the MSigDB database32. Nine of the top 1**5**  Supplementary table 5
Genes (27): ZNF45 RHOC UGCG PRKCI GORAB RAD50 NOD2 RIPK3 PRLHR MAS1 HAS2 SERPINI1 TTPA PYGM PRC1 KHDRBS1 TLR6 PRPF18 NCBP2 RREB1 NTRK2 PARP1 SOD1 KCNK6 NPY1R SLC22A6 SLC26A2

Column: 41598_2018_25357_MOESM4_ESM.xlsx-Pathway_database-Unnamed_837
Caption: we queried the induced DE genes in the MSigDB database32. Nine of the top 1**5**  Supplementary table 5
Genes (26): HAS3 PRPF31 PRKCZ NTRK3 SFRP1 PRICKLE1 GOSR1 SLC28A1 UGT8 RS1 NPY2R NCOA6 PARP9 SLC22A7 TLR7 PRNP MC1R QPCT RAD51 UCP1 KCNMA1 NOL3 ZNF593 RIPK4 SPATS2L RHOG

Column: 41598_2018_25357_MOESM4_ESM.xlsx-Pathway_database-Unnamed_838
Caption: we queried the induced DE genes in the MSigDB database32. Nine of the top 1**5**  Supplementary table 5
Genes (27): PATZ1 SLC22A8 MC2R GOT2 QSOX1 PRKD1 TLR8 NTSR1 SFRP5 RLN2 KCNMB2 NPC1 ZNF638 NCOR1 NPY5R PRPF8 RTN1 RNF11 SLC28A2 HBEGF KIFAP3 RAD51B PROCR UCP2 PRM1 SPCS1 UNC5C

Column: 41598_2018_25357_MOESM4_ESM.xlsx-Pathway_database-Unnamed_839
Caption: we queried the induced DE genes in the MSigDB database32. Nine of the top 1**5**  Supplementary table 5
Genes (26): PRM2 PSEN1 ZNF74 RNF139 KIR2DL4 KCNMB3 RLN3 SLC23A1 SLC29A1 USH2A NCSTN RTN4 UCP3 SPTB NPC2 SFTPB PROM1 HCAR3 PRKD3 PAX8 NTSR2 RAD51C MC3R GPAA1 TLR9 RABGGTA

Column: 41598_2018_25357_MOESM4_ESM.xlsx-Pathway_database-Unnamed_840
Caption: we queried the induced DE genes in the MSigDB database32. Nine of the top 1**5**  Supplementary table 5
Genes (27): UHMK1 PSEN2 RNF14 PBX1 PRKDC ZNF76 PRRG1 SFTPD PEDS1-UBE2V1 NRSN1 RAD51D ROCK1 NUMB RTN4RL1 RAC1 SLC23A2 KCNMB4 SLC29A2 PRPF18 HCCS UTP11 GPC2 NDUFA13 KIT NPEPPS MC4R SRA1

Column: 41598_2018_25357_MOESM4_ESM.xlsx-Pathway_database-Unnamed_841
Caption: we queried the induced DE genes in the MSigDB database32. Nine of the top 1**5**  Supplementary table 5
Genes (26): RAF1 NUP107 KITLG SLC24A1 NDUFS4 SGCA NPLOC4 KCNN1 UNC13B PRRG2 HCN2 RTN4RL2 RNF144B PRPF31 RAD52 UTP3 TNFAIP3 PTBP1 PBX3 SLC2A2 ZNHIT3 NRXN1 MC5R SRP14 GPR143 PRKG1

Column: 41598_2018_25357_MOESM4_ESM.xlsx-Pathway_database-Unnamed_842
Caption: we queried the induced DE genes in the MSigDB database32. Nine of the top 1**5**  Supplementary table 5
Genes (27): NUP133 ROCK2 PRPF8 PRKG2 NRXN3 NEDD8 MCHR1 RNF217 UTRN PBX4 KLF10 RUNX1 RARS1 HCRTR1 UPF1 ZRANB2 PSEN1 KCNN3 ADGRV1 SGCB PTF1A TNFRSF14 NPM1 SLC25A11 RAD54B SLC2A4 SRP19

Column: 41598_2018_25357_MOESM4_ESM.xlsx-Pathway_database-Unnamed_843
Caption: we queried the induced DE genes in the MSigDB database32. Nine of the top 1**5**  Supplementary table 5
Genes (25): HCRTR2 PRKX NUP153 PTGER3 PSEN2 KCNN4 NTNG1 SLC2A8 PCBP3 RASA1 UPF2 RAD54L SLC25A13 VAMP5 NPM2 TNIP2 ROCK1 SGCD RPS6KA1 GPRASP2 RUNX2 PSEN1 SRP68 NEK11 MDGA1

Column: 41598_2018_25357_MOESM4_ESM.xlsx-Pathway_database-Unnamed_844
Caption: we queried the induced DE genes in the MSigDB database32. Nine of the top 1**5**  Supplementary table 5
Genes (25): RBM14 SRP9 ROCK2 RPS6KA2 RAD9A NUP160 PSEN2 PCGF6 SGCE MEP1A NEK4 NTNG2 NR0B1 USE1 PSENEN SLC30A3 HDAC11 VANGL2 KLRB1 KCNQ1 PTGES3 SLC25A14 RYBP GPX2 TOLLIP

Column: 41598_2018_25357_MOESM4_ESM.xlsx-Pathway_database-Unnamed_845
Caption: we queried the induced DE genes in the MSigDB database32. Nine of the top 1**5**  Supplementary table 5
Genes (26): PSMG1 SLC25A17 PCNP UXT RP2 KCNQ2 PUF60 S100A7 RPS6KA3 NR3C1 KLRC1 RAG1 GPX4 HDLBP NUP214 SGCG PTBP1 NTRK1 SLC30A5 VAX2 MEP1B SRPRA TPP2 PRLR NEK6 RCE1

Column: 41598_2018_25357_MOESM4_ESM.xlsx-Pathway_database-Unnamed_846
Caption: we queried the induced DE genes in the MSigDB database32. Nine of the top 1**5**  Supplementary table 5
Genes (26): RAN KCNQ3 RRH PURA PTAFR TPR REN NUP50 SH3GL1 VAMP3 NEUROD2 VCX3A SSB MERTK PTF1A GRAP SLC25A3 PRMT1 SLC31A1 HERPUD1 NTRK2 KLRC2 S100B NRDC PCP4 RPL11

Column: 41598_2018_25357_MOESM4_ESM.xlsx-Pathway_database-Unnamed_847
Caption: we queried the induced DE genes in the MSigDB database32. Nine of the top 1**5**  Supplementary table 5
Genes (26): NUP54 PTGER3 GRAP2 HFE PTCH1 SART1 SLC31A2 VEGFA RXFP1 NEUROG1 VCP PRMT2 MET RPL13 SLC25A4 RET SSPN KLRD1 PURB TRAF2 RARB SH3GL2 PDCD11 NRP1 NTRK3 KCNQ5

Column: 41598_2018_25357_MOESM4_ESM.xlsx-Pathway_database-Unnamed_848
Caption: we queried the induced DE genes in the MSigDB database32. Nine of the top 1**5**  Supplementary table 5
Genes (26): NTSR1 PXMP4 SCEL NF2 SSX2IP RXFP2 PRMT5 NUP62 PDCD4 GRB10 RARS1 RPL14 NRSN1 PTCH2 RIPK3 SLC25A5 HLA-DOA SLC33A1 MELTF SH3GL3 TRAF3 KCNS1 VDAC1 KLRF1 VLDLR PTGES3

Column: 41598_2018_25357_MOESM4_ESM.xlsx-Pathway_database-Unnamed_849
Caption: we queried the induced DE genes in the MSigDB database32. Nine of the top 1**5**  Supplementary table 5
Genes (26): RIPK4 RPL15 RB1 STAU1 VDAC2 SHC3 KDELR1 KLRG1 HLA-DRA PXN SLC34A1 SLC26A2 GRB2 VWC2 NRSN2 NUP88 NTSR2 PTGER1 PUF60 PDCD6 SCG2 RXFP3 TRAF6 NFAT5 PRMT7 MIP

Column: 41598_2018_25357_MOESM4_ESM.xlsx-Pathway_database-Unnamed_850
Caption: we queried the induced DE genes in the MSigDB database32. Nine of the top 1**5**  Supplementary table 5
Genes (26): SLC28A1 KLRK1 SCGB1A1 MLANA PDCD7 NFATC1 NUMB NUP98 HLA-DRB3 TRAT1 PRMT8 WAS RXFP4 RBAK SLC34A2 RNF11 KDELR2 RPL18 GRHPR PURA STRA6 NSDHL PTGER2 VDAC3 SHH QSOX1

Column: 41598_2018_25357_MOESM4_ESM.xlsx-Pathway_database-Unnamed_851
Caption: we queried the induced DE genes in the MSigDB database32. Nine of the top 1**5**  Supplementary table 5
Genes (26): S1PR1 SCIN WFS1 KRIT1 RNF139 STT3A RAB11A PURB PTGER3 VIP NUTF2 AFDN NUP107 RBBP8 PDS5B RPL18A SLC35A1 GRK1 NT5C3A HLA-DRB4 TRIB3 NFATC2 SHOX KDR PRP4K SLC28A2

Column: 41598_2018_25357_MOESM4_ESM.xlsx-Pathway_database-Unnamed_852
Caption: we queried the induced DE genes in the MSigDB database32. Nine of the top 1**5**  Supplementary table 5
Genes (26): HLA-DRB5 TRIM11 NXT1 RNF14 S1PR2 PXMP4 NFATC3 KEL NUP133 PTGFR SHOX2 PRSS2 MLNR PDZD2 RAB11FIP5 VPS33B WNT1 GRK5 SLC38A3 SCN8A LALBA SLC29A1 RBFOX2 NT5M STT3B RPL19

Column: 41598_2018_25357_MOESM4_ESM.xlsx-Pathway_database-Unnamed_853
Caption: we queried the induced DE genes in the MSigDB database32. Nine of the top 1**5**  Supplementary table 5
Genes (26): PXN TRIM21 SHROOM1 GRM4 OCA2 KIF1B NFATC4 WNT8B PRSS3 NUP153 RPL21 VPS45 PFDN5 RNF144B PTGIR SCRG1 NTSR1 LANCL1 MMD SLC29A2 STUB1 S1PR3 HMGCR RBM14 RAB14 SLC39A2

Column: 41598_2018_25357_MOESM4_ESM.xlsx-Pathway_database-Unnamed_854
Caption: we queried the induced DE genes in the MSigDB database32. Nine of the top 1**5**  Supplementary table 5
Genes (26): KIR2DL1 SECTM1 STX16 GRPEL1 RNF217 PSEN1 PTH1R SLC2A2 OLR1 VPS4A NUCB1 RPL22 NUP160 YWHAG HNRNPM SHROOM2 QSOX1 S1PR4 RBM3 PHB1 MME LAT RAB30 TRIM25 SLC3A1 NFE2

Column: 41598_2018_25357_MOESM4_ESM.xlsx-Pathway_database-Unnamed_855
Caption: we queried the induced DE genes in the MSigDB database32. Nine of the top 1**5**  Supplementary table 5
Genes (26): GRSF1 RBM5 MMP14 YWHAH KIR2DL3 RPL23A PHB2 LAT2 SHROOM3 ROCK1 SLC40A1 S1PR5 OPCML HOMER1 VPS4B PTH2R RAB11A SLC2A4 RABGAP1 TRIM32 NUP214 STX5 NFE2L1 SEMA3B PSEN2 NUCB2

Column: 41598_2018_25357_MOESM4_ESM.xlsx-Pathway_database-Unnamed_856
Caption: we queried the induced DE genes in the MSigDB database32. Nine of the top 1**5**  Supplementary table 5
Genes (26): GSDMC PSENEN NFE2L2 OPN1LW RBM6 ZAP70 SLC43A1 ROCK2 NUP50 SLC2A8 VTI1A KIR2DL4 PHC1 LATS1 TRIM36 SHROOM4 NUDT21 MMP15 PTK7 SAA1 RAD50 SEMA4F RAB11FIP5 SUB1 HPN RPL24

Column: 41598_2018_25357_MOESM4_ESM.xlsx-Pathway_database-Unnamed_857
Caption: we queried the induced DE genes in the MSigDB database32. Nine of the top 1**5**  Supplementary table 5
Genes (26): ZBTB16 NFE2L3 HPS1 GSK3B RAB14 NUFIP2 SUDS3 SLC4A1 LATS2 MMP16 NUP54 VTI1B PSMC4 SEMA5A PHC2 RP2 OPN1MW KIR2DS3 TRIM37 RAD51 RBMS1 PTPRA RPL26 SIAH1 SLC30A3 SCT

Column: 41598_2018_25357_MOESM4_ESM.xlsx-Pathway_database-Unnamed_858
Caption: we queried the induced DE genes in the MSigDB database32. Nine of the top 1**5**  Supplementary table 5
Genes (26): RAB30 WNK1 RBMS2 PTPRB HRAS SUGT1 SIM1 ZBTB7B SCTR SLC30A5 SERF1B KIR2DS4 GSN RAE1 PHF12 NUP62 OPN1SW NFIC TRIM63 SLC4A3 PSMC5 RPL11 MMP17 RPL27A LAX1 NUTF2

Column: 41598_2018_25357_MOESM4_ESM.xlsx-Pathway_database-Unnamed_859
Caption: we queried the induced DE genes in the MSigDB database32. Nine of the top 1**5**  Supplementary table 5
Genes (26): PSMD14 SLC31A1 PTPRC RAF1 ZIC1 OPN3 NFIL3 RPL28 WNK4 SUMO1 RABGAP1 SIM2 RBMY1A1 GSTP1 SERPINF1 TRIM9 RPL13 SHH MMP24 NUP88 LCK JADE1 HRH1 OAT SLC4A4 KIR3DL2

Column: 41598_2018_25357_MOESM4_ESM.xlsx-Pathway_database-Unnamed_860
Caption: we queried the induced DE genes in the MSigDB database32. Nine of the top 1**5**  Supplementary table 5
Genes (25): MPL PHF2 HRH2 OPN4 GSTZ1 RPL14 NUP98 NFIX RAD50 RALY OCRL SIRT2 PTCH1 RPL29 XK SLC31A2 KIRREL3 SUMO3 TRIP12 PTPRD SLC5A1 ZIC2 LCP2 SERPINI1 SMO

Column: 41598_2018_25357_MOESM4_ESM.xlsx-Pathway_database-Unnamed_861
Caption: we queried the induced DE genes in the MSigDB database32. Nine of the top 1**5**  Supplementary table 5
Genes (26): HRH3 OGDH SIX1 SLC33A1 RAN PTCH2 XPO6 RPL3 SUZ12 OPRD1 SLC5A3 LEFTY1 PHF21A PTPRF NFKB1 NUTF2 SOS1 GTPBP4 RAD51 RBPJ KISS1R SFRP4 TSC2 MPP1 ZNF384 RPL15

Column: 41598_2018_25357_MOESM4_ESM.xlsx-Pathway_database-Unnamed_862
Caption: we queried the induced DE genes in the MSigDB database32. Nine of the top 1**5**  Supplementary table 5
Genes (26): TXN OGN PTPRG RBPMS SLC34A1 KL SYK RAE1 RPL30 SIX2 MPP2 GUCY1A1 OPRK1 PTEN RANBP2 SOS2 LEFTY2 NFKB2 ZNF675 SFTPB SLC5A6 PHF5A NXT1 HS3ST1 RPL18 XPO7
